Paper: PMC7933252 (part 2 of 4)
Source: Rummagene, which extracts columns of genes from supplementary tables. Genes are given as human symbols even where the study used another organism, and not in the table's order.

Column: 41598_2021_84350_MOESM7_ESM.xlsx-182-Unnamed_4
Caption: miRNAs from Table 3. Target genes of these miRNAs are provided as Supplementary Tables **2a**  Supplementary Table 2a
Genes (1263): A1CF, AAGAB, AAK1, AAR2, AASDHPPT, AASS, ABCA2, ABCD1, ABHD12, ABHD13, ABHD17B, ABTB3, ACAP2, ACER2, ACER3, ACTR2, ACVR1, ADAM10, ADAM18, ADAM22, ADAM9, ADAMTS18, ADAMTS4, ADCY2, ADCY6, ADD3, ADGRA2, ADGRB3, ADGRF5, ADGRL2, ADK, ADRA1A, ADRA2C, AEBP2, AGO1, AGO4, AGPAT4, AHCYL1, AHR, AJUBA, AK3, AKAP11, ALDH6A1, ALDOA, ALG11, ALG13, ALG9, AMN1, AMOTL2, ANGPTL1, ANK3, ANKIB1, ANKRD27, ANKRD44, ANKRD52, ANLN, ANXA11, AP3M1, AP3S1, APBA2, APC, APOL6, APPL1, AQP2, AQP9, ARCN1, AREL1, ARF4, ARFGEF3, ARHGAP29, ARHGAP6, ARHGDIA, ARHGEF2, ARHGEF3, ARHGEF7, ARID4A, ARL4C, ARMC1, ARPIN, ARRDC3, ASAP1, ASPN, ASTN1, ASXL3, ASZ1, ATAD2B, ATAT1, ATF6, ATF7, ATF7IP, ATOH8, ATP10D, ATP11C, ATP1B3, ATP5MG, ATP8A1, ATP8A2, ATP9A, ATXN1, ATXN7, AVPI1, AWAT1, B3GALT1, B3GALT2, B3GNT2, BACH2, BAG4, BCAT2, BCL10, BCL11A, BCL2, BCL2L12, BCL2L13, BET1, BHLHE22, BICD2, BMP3, BMPER, BMPR1B, BNC2, BNIP3, BOD1L1, BOD1L2, BORCS8, BPNT2, BRD4, BRMS1L, BRPF3, BRWD3, BTLA, C10orf105, C21orf91, C2CD2, C2orf72, C5orf22, CACNA1B, CACNA1C, CACNA2D1, CACNA2D2, CACNB4, CADM1, CADM2, CALB1, CALD1, CALHM4, CALHM5, CAMK2N1, CAMKK2, CAMSAP2, CAMTA1, CASP2, CASTOR2, CBFA2T3, CBLN4, CBX2, CCDC117, CCDC125, CCDC141, CCDC59, CCDC88A, CCDC92, CCL3L3, CCN4, CCND2, CCND3, CCNJ, CCNT1, CCNY, CCR9, CCSER1, CD164, CD226, CD2AP, CD47, CD59, CD96, CDC42BPA, CDC50B, CDC73, CDH20, CDK1, CDK6, CDKN2C, CDV3, CEACAM1, CEBPA, CELF1, CELF2, CELF6, CELSR1, CENPU, CEP128, CEP135, CEP170B, CEP250, CEP83, CERS2, CERS6, CFL1, CGGBP1, CHAMP1, CHIC1, CHL1, CHMP1A, CHMP1B, CHMP2B, CHRM5, CHRNA4, CHST1, CHST10, CHST11, CHST14, CIAPIN1, CITED2, CLCN5, CLDN16, CLOCK, CLPTM1L, CMTR1, CNGA3, CNMD, CNN3, CNNM2, CNNM3, CNOT6, CNOT6L, CNPY3, CNST, CNTLN, CNTN1, COBL, COG3, COL25A1, COL4A1, COL4A4, COL5A1, CORO1C, CRACD, CRAMP1, CREB1, CREB3L1, CREB3L2, CRISP3, CRKL, CRTC1, CRYGS, CSNK1E, CSRNP3, CTBP2, CTDSP2, CTDSPL, CTNNA3, CTTN, CUL5, CYB561, CYB5B, CYLD, CYP1B1, CYP51A1, CYP8B1, CYRIB, DAAM1, DAB2IP, DACT1, DAP, DAZAP2, DCC, DCP2, DCUN1D1, DCUN1D3, DCUN1D4, DCX, DDAH1, DDHD1, DDX60L, DELE1, DENND1B, DENND5B, DENND6A, DENR, DEPDC4, DEPTOR, DGCR2, DGKH, DHX33, DHX8, DIAPH3, DIPK1B, DIPK2A, DIXDC1, DKK2, DLEU7, DMRT3, DMXL1, DNAAF9, DNAJB6, DNAJB9, DNAJC27, DNMT3A, DOCK1, DOCK4, DOCK9, DOK4, DPY19L3, DQX1, DSCAM, DSG2, DTNBP1, DUSP16, DUSP22, DYNC1LI2, DYNLT3, DYRK1A, DYRK2, EAPP, EBF1, EBF3, ECHDC1, EDEM3, EDNRB, EEA1, EFHC1, EFNA5, EGLN1, EGR3, EIF2S1, EIF3A, EIF3J, EIF4EBP2, EIF5, EIF5A2, ELAPOR2, ELAVL2, ELAVL4, ELL, ELL2, ELMO1, EMB, EOMES, EPAS1, EPHA3, EPHA7, EPHB1, ERG, ERI2, ERICH1, ERLIN1, ETS2, EVI5, EXOC4, EXOC5, F13A1, FAM107A, FAM110B, FAM111A, FAM120C, FAM124A, FAM133A, FAM167A, FAM168A, FAM171A1, FAM20B, FAM216A, FAM43A, FAM53C, FAM78A, FAM8A1, FAM91A1, FAR2, FARP1, FAT3, FBN1, FBXO27, FBXO41, FBXO42, FBXW11, FBXW7, FEM1B, FEM1C, FERRY3, FGD4, FGF9, FIGN, FLNB, FLOT1, FLRT2, FMO2, FMR1, FNBP1L, FNDC3B, FNTA, FOSL2, FOXF2, FOXN2, FOXN3, FOXO1, FOXO3, FOXP2, FOXQ1, FOXRED2, FRMD4A, FRMD5, FRS2, FUT9, FXR1, FYCO1, FZD3, GABPB1, GABRA1, GABRB1, GALNT2, GAN, GCNT1, GCNT4, GDAP1L1, GDF6, GDNF, GIMAP1, GIT2, GJA3, GJB2, GJB6, GJC1, GK, GLB1L, GLE1, GLI2, GLRA3, GMFB, GNA13, GNAO1, GNAQ, GNGT1, GNPNAT1, GOLGA8A, GOLGA8B, GPATCH2, GPC1, GPHN, GPR158, GPR22, GPR55, GPR85, GPRASP2, GRAMD1B, GRB2, GREM1, GRID2, GRM5, GSPT1, GTF3C4, GXYLT1, GXYLT2, H6PD, HARS1, HAS2, HBEGF, HBS1L, HDAC9, HECTD2, HECW2, HES1, HEXIM1, HIF1AN, HMGCLL1, HNF4A, HOOK3, HOXA9, HSPE1-MOB4, HYCC2, HYDIN, IER5L, IGDCC3, IGF1R, IGF2BP1, IGSF10, IGSF3, IGSF6, IKZF1, IKZF3, IL31RA, IL36B, IL6ST, IMPG2, INO80D, INSIG1, INSR, INTS5, INTS6, IRF2BPL, ISL1, ISY1-RAB43, ITGB8, ITPR1, IVNS1ABP, JAKMIP2, JAZF1, JKAMP, JMJD1C, JRKL, KCMF1, KCNC2, KCNJ14, KCNJ2, KCNK2, KCNK9, KCNMB2, KCNN3, KCTD2, KDELR1, KDM2B, KDM5A, KHDC4, KHDRBS3, KHSRP, KIAA0513, KIAA1217, KIAA1549, KIF19, KLF11, KLF13, KLF15, KLF7, KLHDC10, KLHL34, KLHL4, KLHL7, KLRF1, KMT2A, KPNA1, KPNA3, KPNB1, KSR2, KTN1, L1CAM, L3MBTL3, LAMC1, LARP1, LARP4, LCA5, LDB3, LGI1, LGSN, LHX1, LHX3, LHX8, LIMS1, LIN28A, LITAF, LMTK1, LMTK2, LONRF2, LPIN1, LPP, LRCH1, LRCH2, LRIG1, LRP10, LRP12, LRP3, LRRC28, LRRC31, LRRC4, LRRC55, LRRC7, LRRC8C, LRTM1, LSM14A, LTB4R2, LUZP1, LVRN, MACIR, MAGEL2, MAGI1, MAK, MAN1A1, MAP1B, MAP1LC3B, MAP3K2, MAP3K20, MAP4K4, MAP9, MAPK8, MAPK9, MAPRE1, MAPRE2, MARCHF3, MARCKS, MARK3, MARVELD3, MAST4, MBLAC2, MBNL2, MCFD2, MCM9, MCPH1, MECOM, MED1, MED12L, MED14, MED21, MED28, MEF2C, MEGF11, MEOX1, MET, MFAP3, MFAP3L, MFSD6L, MGMT, MGST2, MICU3, MIGA1, MIMS2, MINDY3, MISO1, MISP, MITF, MKX, MLLT1, MLX, MMD, MMP16, MOB1B, MOB4, MORF4L2, MORN2, MOSPD1, MOSPD2, MRAS, MRM2, MROH2A, MRTFB, MSH4, MSN, MTA3, MTCH2, MTCL2, MTERF3, MTREX, MTSS1, MVB12B, MXD3, MYADM, MYB, MYH9, MYO18B, MYO19, MYO1C, MYO1D, MYRIP, N4BP1, NAA30, NADK2, NAGPA, NAMPT, NAP1L1, NAPEPLD, NCALD, NCAM1, NCAPD2, NCBP3, NCKAP1, NCOA1, NCOA4, NDP, NDRG1, NDST3, NEK7, NELL1, NEXMIF, NF1, NFIC, NFX1, NHEJ1, NHS, NID1, NKX2-2, NLGN2, NMD3, NME1-NME2, NME2, NOTCH2, NOVA2, NOX4, NPM1, NPTX1, NPTX2, NR1D2, NR3C1, NR4A3, NR5A2, NRCAM, NRN1, NSD3, NSG2, NT5DC3, NTN4, NTNG1, NUAK1, NUDT13, NUDT15, NUDT3, NUFIP2, NUMB, NUP43, NUP50, NUS1, NYAP2, NYNRIN, OAS1, OAS2, OAS3, OCRL, OGFRL1, OGT, OLFM1, ONECUT2, OOEP, OPN1LW, OPN1MW, OPN1MW2, OPTN, OR10W1, OR51E1, ORC5, OSBPL10, OSBPL2, OSBPL8, OTUB2, OTUD6B, OXR1, OXSR1, PABIR1, PAFAH1B1, PAIP1, PAIP2, PALLD, PALS1, PAN2, PAPPA, PARM1, PARPBP, PASK, PAX5, PBX2, PC, PCCA, PCDH18, PCDH8, PCGF5, PCMT1, PCMTD1, PCNX1, PDCD7, PDGFD, PDGFRA, PDHX, PDK4, PDPN, PDS5B, PDSS2, PDXDC1, PDZD2, PDZD8, PDZRN4, PEDS1, PEG10, PF4, PFN1, PGAP1, PGR, PHAF1, PHB1, PHF13, PHF20, PHF20L1, PHF21A, PHF21B, PHF8, PHIP, PHKA2, PHYHIPL, PIK3AP1, PIK3CA, PIK3R1, PIK3R5, PJA2, PKD1L2, PKIB, PKN2, PKP1, PLCB4, PLD1, PLD6, PLEKHG3, PLEKHH2, PLOD2, PLOD3, PLPPR4, PMP2, PNKD, POGLUT3, POLR1F, POLR3E, POT1, POU2F1, PPIL1, PPIL4, PPM1A, PPM1E, PPM1F, PPM1L, PPP1R11, PPP1R12A, PPP1R13B, PPP1R13L, PPP1R1C, PPP1R2, PPP1R9B, PPP3CA, PPP3R1, PPP4R2, PRDM1, PRDM16, PREPL, PRICKLE2, PRIMA1, PRKAA1, PRKAA2, PRKACB, PRKAR1A, PRKAR2A, PRKCE, PRLR, PRRG3, PRRT3, PRTG, PRUNE2, PSME4, PTAR1, PTGDR, PTGER3, PTGFR, PTGR2, PTHLH, PTPDC1, PTPN21, PTPN4, PTPRE, PTPRG, PURA, PYGO2, QKI, QSER1, RAB10, RAB21, RAB23, RAB27B, RAB2A, RAB3B, RAB3C, RAB3GAP2, RAB3IP, RAB40B, RAB43, RAB6B, RAB7A, RAB8B, RAB9B, RABGAP1, RABIF, RAC1, RAD23B, RALB, RALGAPB, RALGPS1, RALGPS2, RANBP6, RAPGEF4, RAPGEF5, RAPGEF6, RARG, RASA1, RASA2, RASSF6, RAVER2, RBM5, RCC2, RDX, RECK, REEP1, RELL1, REPS2, RET, RETREG1, REV1, RFTN1, RGL1, RGPD1, RGPD2, RGS17, RGS2, RGS5, RHD, RHOBTB1, RHOJ, RHPN2, RICTOR, RIGI, RIMBP2, RIMS3, RIOK2, RIOK3, RMND5A, RND3, RNF139, RNF183, RNF208, RNF212, RNF222, RNF43, RNF44, RNLS, ROCK1, RPAP2, RPL10, RPL15, RPRD1B, RPS10-NUDT3, RPS6KA6, RSAD2, RTKN2, RTN4, RUNDC3B, RWDD4, RYR3, S100PBP, SACS, SAMD13, SAMD5, SAMTOR, SAP30L, SAR1B, SATB2, SBDS, SC5D, SCLT1, SCML4, SCN1A, SCN1B, SCN2A, SCN8A, SCN9A, SCRT1, SDC1, SDC2, SEC24A, SELENOI, SEPHS1, SEPHS2, SEPTIN10, SEPTIN14, SEPTIN7, SEPTIN9, SERINC5, SERPINB2, SERTAD4, SESN2, SESN3, SESTD1, SETD7, SETD9, SETX, SEZ6L, SEZ6L2, SGMS1, SGMS2, SH2D1A, SH3BGRL, SH3BGRL2, SH3BGRL3, SH3BP4, SH3BP5, SH3KBP1, SH3PXD2B, SH3RF3, SH3TC2, SHANK2, SHC4, SHOC2, SIDT2, SIK3, SIKE1, SIM2, SIN3B, SINHCAF, SIRT1, SKIL, SLAIN2, SLC16A9, SLC1A1, SLC1A2, SLC22A5, SLC23A2, SLC24A2, SLC25A16, SLC25A21, SLC25A46, SLC2A14, SLC2A3, SLC2A8, SLC30A1, SLC30A7, SLC33A1, SLC35A5, SLC35C1, SLC35D1, SLC35E4, SLC35G1, SLC38A4, SLC39A1, SLC39A9, SLC43A2, SLC44A2, SLC44A5, SLC4A1, SLC4A7, SLC4A8, SLC6A11, SLC6A15, SLC6A6, SLC7A14, SLC7A8, SLC9A2, SLCO3A1, SLF2, SLITRK4, SMAD1, SMAD7, SMARCA5, SMIM13, SMIM21, SMKR1, SNAI2, SNAP23, SNX16, SNX17, SNX27, SNX30, SNX4, SOCS6, SORT1, SOS1, SOX6, SP3, SPAG1, SPAG17, SPAG9, SPAST, SPATA13, SPATS2L, SPEN, SPIN1, SPIN3, SPIRE1, SPRY3, SPRY4, SPTSSB, SRSF6, SSH1, SSH2, ST6GALNAC3, ST8SIA1, STAG1, STARD13, STEAP2, STK17A, STK17B, STMND1, STOX2, STUM, STX5, STXBP5, SUPT7L, SUV39H2, SV2C, SYDE1, SYNCRIP, SYNDIG1, SYNE2, SYPL1, TAB3, TACC1, TAF12, TAF15, TAF4B, TAGAP, TAGLN3, TAPT1, TARBP1, TAT, TBC1D12, TBC1D22A, TBC1D7, TBR1, TBXA2R, TCEAL7, TCF7L2, TECTB, TENM4, TEX2, THAP6, THBS1, THBS2, TIMM9, TLL1, TM2D3, TMEM115, TMEM140, TMEM145, TMEM150C, TMEM164, TMEM169, TMEM170A, TMEM170B, TMEM198, TMEM229A, TMEM245, TMEM260, TMEM42, TMEM47, TMEM50B, TMEM52B, TMEM64, TMEM74, TMOD1, TMSB10, TNFAIP8, TNFRSF9, TNFSF11, TNS1, TNS3, TOB1, TOMM20, TOPORS, TOX, TOX3, TP53INP1, TP53INP2, TP73, TPTEP2-CSNK1E, TRABD2B, TRIM37, TRIM66, TRIO, TRIQK, TRMT6, TRPM6, TSNAX, TSPAN4, TSPAN9, TTBK2, TTC39A, TTYH3, TUSC1, TUT4, TXNL1, UBASH3B, UBE2B, UBE2H, UBE2K, UBE2Q2, UBE2R2, UBXN10, UGT2B17, ULBP2, ULK4, UNC13A, UNC13C, UNC5D, UNKL, USP13, USP24, USP43, USP5, USP6NL, VAMP3, VAT1, VAT1L, VAV2, VCL, VEZT, VGLL3, VLDLR, VPS26A, VPS26B, WASF2, WASL, WDR44, WDR47, WDR76, WDR82, WDR87, WFDC8, WHR1, WIPF1, WIPI2, WNT5A, WWC2, XKR4, XPR1, YAF2, YES1, YIPF4, YPEL1, YWHAG, ZBTB20, ZBTB24, ZBTB37, ZBTB41, ZBTB44, ZBTB7A, ZC3H12C, ZC3H15, ZC3H6, ZCCHC14, ZCCHC3, ZDHHC5, ZEB2, ZFAND4, ZFAND5, ZFC3H1, ZFP14, ZFP28, ZFP30, ZFP36, ZFP36L1, ZHX1, ZHX2, ZMAT4, ZNF200, ZNF208, ZNF24, ZNF280B, ZNF326, ZNF367, ZNF391, ZNF451, ZNF532, ZNF587B, ZNF607, ZNF664, ZNF697, ZNF704, ZNF705A, ZNF706, ZNF805, ZNF831, ZNHIT6, ZNRF1, ZPBP, ZXDA

Column: 41598_2021_84350_MOESM7_ESM.xlsx-185-Unnamed_4
Caption: miRNAs from Table 3. Target genes of these miRNAs are provided as Supplementary Tables **2a**  Supplementary Table 2a
Genes (1127): AAK1, AAR2, ABCA3, ABCC1, ABCC5, ABCG1, ABCG4, ABHD11, ABHD17B, ACACB, ACSF3, ACTBL2, ACTN4, ADAM22, ADAMTS17, ADAMTS9, ADARB2, ADGRB1, ADGRG1, ADGRG7, ADGRL1, ADH4, ADRA1A, AFAP1L2, AFDN, AGER, AGO1, AGPAT3, AIM2, AKAP10, AKAP5, AKAP6, AKR1C1, AKR1C2, ALCAM, ALDH3B1, ALDH9A1, ALX3, AMER1, ANAPC13, ANKFY1, ANKRD17, ANKRD34A, ANKRD45, ANKRD52, ANKRD63, ANKS4B, ANO3, ANO5, ANTXR1, APH1A, APP, AQP2, AR, ARF3, ARFIP2, ARHGEF6, ARID1A, ARK2C, ARK2N, ARL3, ARMC8, ARMC9, ARPC4, ARSA, ASB2, ASTN1, ASTN2, ASXL1, ATAT1, ATG101, ATOH8, ATP1A3, ATP2A2, ATP2B4, ATP5F1B, ATP6V1F, ATP7B, ATP8B1, ATXN1, AVPR2, B3GAT1, B9D1, BABAM2, BACH1, BACH2, BAP1, BASP1, BCAS4, BCAT1, BCAT2, BCL2, BCL2L10, BCL2L15, BEND3, BEND4, BICD1, BICD2, BNC2, BRMS1L, BRPF3, BSN, BTBD3, BTBD9, BTG2, BTLA, BTN2A2, BTN3A1, BUB1B-PAK6, C10orf62, C12orf43, C16orf46, C1QC, C1orf21, C2orf68, C3orf70, C5orf63, C6orf120, C6orf136, C8orf88, C9orf57, CA10, CA14, CA4, CACNB1, CACNG4, CACNG7, CADM4, CALHM5, CAMK1G, CAMK2D, CAMSAP2, CAPZB, CARD18, CARF, CARHSP1, CASP14, CASQ1, CATSPERT, CBFA2T3, CBX5, CCBE1, CCDC102A, CCDC141, CCDC97, CCDC9B, CCND2, CCNL2, CCSER2, CD101, CD164, CD1D, CD209, CD300C, CD84, CDADC1, CDC14B, CDC16, CDC20B, CDC42, CDC42EP3, CDCP1, CDH1, CDH11, CDH15, CDH23, CDH4, CDK16, CDK5R1, CDK6, CDYL2, CELF1, CELF2, CENPO, CEP104, CEP15, CFAP410, CFAP44, CFLAR, CFTR, CGN, CHMP7, CHRNA2, CHRNA5, CHRNB4, CHST5, CIB2, CKAP2, CKAP2L, CLASP2, CLCN3, CLCN6, CLDN18, CLEC4G, CLEC4M, CLMN, CMTM7, CMTR1, CNGA2, CNOT9, CNTD1, CNTLN, CNTN2, CNTN6, CNTNAP5, COCH, COL1A1, COMMD2, COP1, COPS4, COQ8A, CORO2B, CPEB2, CPLX4, CPM, CPNE6, CR1, CRABP2, CREB3L2, CREBRF, CRX, CRYBA4, CSMD2, CSN3, CSRNP2, CTAG2, CTC1, CTDNEP1, CTSE, CTSK, CXCL8, CXCL9, CXCR4, CYP27C1, CYP4V2, CYS1, CYSLTR1, DAB2IP, DCAF4L2, DCAF7, DCTN3, DCX, DDN, DDX18, DDX41, DEFA5, DGKB, DGKH, DIPK2B, DIRAS1, DISC1, DLG2, DNAAF11, DNAJA3, DNAJC5G, DNM1, DNMT1, DOCK3, DPAGT1, DPEP2NB, DRC8, DSC1, DTNA, DTNB, DTX3, DUOX2, DVL3, DYNLL2, DYRK1B, EAF1, EBF1, EDA2R, EDC3, EDEM1, EFTUD2, EHMT2, EIF2AK1, EIF4B, EIF4E2, EIF4EBP2, ELAVL3, ELMO1, ELOVL2, ELOVL4, EMC10, EMCN, ENAH, ENC1, ENPP5, ENSA, ENTPD5, EOLA1, EPB41L1, EPB41L4A, EPHB2, EPPK1, ERCC6, ESAM, ETNK1, ETV1, ETV3, ETV3L, EVA1A, EXD2, EXOC6B, EYA3, F13A1, F2RL2, FADD, FAIM2, FAM135B, FAM151B, FAM161B, FAM163B, FAM168A, FAM174B, FAM184A, FAM186B, FAM219A, FAM222B, FAM228A, FAM234B, FAM76A, FANCA, FANCD2OS, FAR1, FBXL17, FBXL20, FBXO41, FBXO48, FCER2, FCRL3, FIGNL2, FIZ1, FJX1, FKTN, FLII, FLOT1, FLOT2, FMN1, FMNL3, FMO4, FNDC3B, FNDC9, FOSB, FOSL1, FOXI1, FOXJ2, FOXN2, FOXN4, FOXP4, FRMD3, FRY, FST, FUT9, FXYD4, FZD3, FZD4, GABARAP, GABRE, GARIN1A, GAS7, GASK1B, GATAD1, GATC, GBA2, GCK, GCKR, GEMIN7, GEMIN8, GET1-SH3BGR, GFRAL, GINS1, GJA1, GJA5, GLIPR1L2, GLIS3, GLUD1, GLUD2, GLYAT, GNA13, GNA15, GNB3, GNG12, GNPDA1, GNRHR, GOLGA7, GOLGB1, GOLPH3L, GORASP2, GPNMB, GPR12, GPR26, GPR84, GPSM1, GPX1, GPX3, GPX6, GRB2, GRIA1, GRIN2B, GRM6, GSK3B, GSTA4, GSTT2B, GTF3C4, GVQW3, HABP4, HAUS5, HCCS, HCN4, HDAC5, HDX, HEY2, HIC2, HIF1AN, HIPK2, HK2, HLA-E, HNF4A, HOOK3, HOPX, HOXB5, HOXC4, HP1BP3, HPSE2, HSF4, HUWE1, HYAL2, IDE, IFI44L, IFIT1, IGF1R, IGF2R, IGFBP5, IKZF1, IKZF4, IL18BP, IL2RA, INCA1, INO80D, INSR, INTS5, INTS6, IP6K1, IPCEF1, IRAG1, ISG20, ITGB3, ITM2C, ITPRIP, JAG2, JAGN1, JCHAIN, JOSD1, KANK2, KAT6A, KATNB1, KCNA6, KCNC1, KCNC2, KCNC4, KCNJ16, KCNJ5, KCNK9, KCNN3, KCTD15, KDM3B, KIAA1328, KIDINS220, KIF13B, KIF3C, KIR2DL4, KLC1, KLF7, KLHDC1, KLHL11, KLHL29, KLK2, KLK5, KNCN, KNG1, KPRP, KRT2, KRTAP22-2, KSR2, LAMP5, LARP1, LBH, LCK, LCOR, LDLR, LDLRAD1, LHX2, LIF, LIFR, LILRB1, LMBR1, LMNA, LMO3, LPAR5, LPCAT3, LPP, LRIT1, LRRC27, LRRC32, LRRC38, LRRFIP1, LRRK2, LRRTM3, LSAMP, LSM12, LTF, LUZP1, LYN, LYRM9, LYSMD1, LYSMD4, LZTFL1, MAB21L2, MAFB, MAGI1, MAP3K20, MAP3K9, MAP4, MAPK13, MAPK14, MARCHF8, MAT2A, MAU2, MCCC1, MCHR1, MDC1, MDM4, MEAK7, MECP2, MED13L, MEGF9, MEOX1, METTL25B, MEX3A, MFHAS1, MFRP, MGAT1, MGAT5B, MICAL3, MIER1, MIXL1, MLLT1, MLLT11, MLLT3, MLLT6, MLXIP, MNT, MOB3B, MOCS2, MOG, MON1B, MORC4, MRPL10, MRPL34, MRPS21, MRPS23, MRTFA, MS4A2, MS4A3, MSANTD1, MSI1, MTCL2, MTHFS, MTPN, MTSS2, MTUS2, MUCL3, MX2, MXRA5, MYADM, MYBL1, MYLK, MYO18A, MYO1A, MYO5B, MYO7A, MYSM1, NAA40, NABP2, NBN, NCAN, NCAPG, NCAPH, NCOA2, NDRG3, NDUFA10, NDUFA8, NDUFB3, NEK6, NETO1, NEURL1, NEUROD2, NF2, NFATC1, NFATC2, NFATC3, NFIX, NHLH1, NHLRC2, NIBAN1, NMNAT2, NOL12, NOL3, NOL7, NOTCH2, NOTCH4, NOVA2, NPHS2, NPL, NPNT, NR1D1, NR6A1, NRSN1, NSD1, NSD2, NTRK2, NTRK3, NYNRIN, OAS2, OAS3, OAZ1, ONECUT2, OPCML, OPRM1, ORC5, OTUB2, OTUD3, P2RX4, P2RY2, PABPC1L2A, PABPC1L2B, PABPC4L, PAK2, PAK3, PAK5, PAK6, PALM2AKAP2, PAPPA, PAQR5, PARP11, PARP9, PARS2, PARVB, PATZ1, PAX2, PAX5, PBX2, PCDH10, PCDH9, PCDHA1, PCDHA10, PCDHA11, PCDHA12, PCDHA13, PCDHA2, PCDHA3, PCDHA4, PCDHA5, PCDHA6, PCDHA7, PCDHA8, PCDHA9, PCDHAC1, PCDHAC2, PCGF2, PCLO, PCNX1, PCP4, PCSK6, PDCD11, PDIA3, PDK3, PDPR, PDS5B, PDZD4, PEDS1-UBE2V1, PEX11A, PEX19, PFKFB2, PGAP4, PGLYRP4, PHETA2, PHF12, PHF21A, PHLDB1, PHLPP2, PIANP, PIDD1, PIM1, PIP4K2C, PITPNA, PLA2G2F, PLA2G4F, PLAGL2, PLBD2, PLCD4, PLEC, PLEKHA5, PLEKHB1, PLXDC1, PM20D1, PMF1, PNMA2, PNP, POLDIP2, POLK, POLR2E, POPDC2, POSTN, POT1, POU2F2, POU4F2, PPARA, PPARD, PPM1J, PPM1L, PPME1, PPP1R10, PPP1R3B, PPP2R1B, PPP6C, PPP6R1, PRELID3B, PREPL, PRG2, PRKAB2, PRKAR2A, PRKCB, PRKG2, PROCA1, PROX1, PRR23A, PRR5L, PRRT2, PRSS16, PRTG, PRUNE1, PSD2, PSEN1, PSMD9, PSME3, PSME3IP1, PTAFR, PTCHD1, PTGDR2, PTGR3, PTK7, PTP4A3, PTPA, PTPN13, PTPRE, PXT1, QSOX1, QTGAL, RAB11FIP1, RAB14, RAB15, RAB18, RAB30, RAB35, RAB3B, RAB3D, RAB5B, RAB6A, RABGEF1, RABL3, RAE1, RALGAPB, RALGPS2, RAPH1, RASAL2, RASEF, RASSF8, RBFOX2, RBM15B, RBM20, RBPMS2, RCC1L, RDX, REG1A, REL, RERE, RETREG3, RFLNA, RGS8, RHOA, RHOT1, RIC8B, RICTOR, RIMOC1, RIMS4, RIPOR2, RNASE2, RNASE9, RNASEH2B, RNF169, RNF180, RNF20, RORA, RPL28, RPP14, RPRD1A, RRAS2, RSBN1, RSU1, RTL5, RTN4IP1, S100A1, S100A2, SAMD9L, SAR1A, SARNP, SBK1, SCAMP2, SCARB1, SCD, SCRN3, SDC3, SDF2, SDK1, SDK2, SEC22A, SEC24C, SEL1L3, SEMA3D, SEMA4C, SEPTIN3, SERPINB8, SERPING1, SESN3, SET, SETBP1, SETD5, SEZ6L2, SF1, SF3B3, SFT2D3, SFTPA2, SFTPB, SGMS1, SH3BGR, SH3BP2, SH3PXD2B, SHANK1, SHISA7, SHISA9, SHISAL1, SHROOM3, SIGLEC1, SIMC1, SIN3A, SIPA1L1, SIX1, SIX2, SIX3, SLA2, SLAIN2, SLAMF6, SLC13A3, SLC16A2, SLC17A2, SLC17A7, SLC24A2, SLC25A15, SLC25A21, SLC25A28, SLC25A53, SLC26A9, SLC29A1, SLC2A13, SLC30A3, SLC30A8, SLC37A2, SLC38A1, SLC39A14, SLC39A9, SLC7A1, SLC7A14, SLC7A8, SLC8A1, SLC9A1, SLC9A7, SLCO5A1, SMCHD1, SMCO4, SMG6, SMG7, SMIM43, SNAP25, SNAPC3, SNRPG, SNTB2, SNX19, SNX20, SNX30, SOFU1, SORL1, SORT1, SOX13, SOX5, SPACA1, SPATA2, SPATS2, SPIN3, SPRR4, SPRY3, SPTB, SPTBN1, SREBF2, SRGAP2, SRGAP2B, SRMS, SRXN1, SSBP2, SSR1, SSTR2, SSX1, SSX4, SSX4B, SSX7, ST20-MTHFS, ST6GALNAC5, STAC2, STAM, STAT5A, STIM1, STK35, STRN, STUM, STX1B, STX6, STXBP5, SUMF1, SUMF2, SUPT4H1, SV2B, SVEP1, SYN1, SYNGR3, SYNM, SYP, SYPL2, SYT12, SYT2, TAF5L, TANC2, TAP2, TARP, TBC1D13, TBC1D19, TBC1D30, TBC1D5, TBCEL, TBR1, TCF12, TCF21, TCHHL1, TCP1, TEAD1, TEF, TENT4B, TERB2, TESMIN, TEX9, TFDP1, TFR2, TGFBR2, THRA, THSD7A, THTPA, TIMM23B, TJP1, TLE3, TLN2, TLNRD1, TLR6, TMCO1, TMED3, TMED4, TMED5, TMEM132D, TMEM139, TMEM141, TMEM150C, TMEM165, TMEM182, TMEM214, TMEM218, TMEM250, TMOD2, TMOD3, TMPRSS3, TMPRSS5, TNFSF12-TNFSF13, TNFSF13, TNRC6B, TNS1, TOLLIP, TOM1L2, TOX3, TP53AIP1, TPD52, TPD52L1, TPMT, TRAF1, TRAF3, TRAPPC13, TRIM14, TRIM29, TRIM44, TRIM46, TRIM5, TRIM58, TRIM66, TRIM67, TRIP12, TRMT1L, TRPM3, TSHR, TSN, TSPAN18, TTBK1, TTC28, TTC3, TUBGCP3, TULP4, UBE2D4, UBE2H, UBE2N, UBE2QL1, UBE2V1, UBE2W, UBIAD1, UBL7, UBR2, UBXN10, UCP2, UHMK1, ULK2, ULK4, UMPS, UNC5A, UNC5C, URM1, USB1, USH1C, USP3, USP36, USP49, USPL1, UTY, VANGL1, VANGL2, VAPB, VCF1, VEGFA, VEPH1, VGLL3, VIPAS39, VMA12, VPS53, VTI1A, VXN, WDCP, WDR7, WDR91, WNT1, WNT9B, WSB2, XKR5, XRCC3, XYLB, XYLT1, YIPF1, YIPF3, YWHAG, ZBED4, ZBTB20, ZBTB5, ZC3H11A, ZC3HAV1, ZCCHC12, ZCCHC3, ZDHHC2, ZDHHC3, ZFP1, ZFP28, ZFR2, ZIM3, ZKSCAN8, ZMIZ1, ZNF2, ZNF225, ZNF236, ZNF3, ZNF37A, ZNF385A, ZNF395, ZNF423, ZNF444, ZNF469, ZNF473, ZNF557, ZNF561, ZNF586, ZNF618, ZNF629, ZNF662, ZNF664-RFLNA, ZNF665, ZNF687, ZNF704, ZNF75A, ZNF80, ZNF831, ZNF862, ZNHIT3, ZSCAN22, ZSCAN26, ZXDB

Column: 41598_2021_84350_MOESM7_ESM.xlsx-574-Unnamed_4
Caption: miRNAs from Table 3. Target genes of these miRNAs are provided as Supplementary Tables **2a**  Supplementary Table 2a
Genes (22): ADAM28, ATP2A2, BACE1, BTG3, CCDC39, CLRN3, CLTC, CSE1L, FBXO34, IL6, MTM1, NKG7, RXRA, SAMD4A, SERPINI2, SNCB, STRN3, TAFA5, TLNRD1, TMPRSS11D, USP45, USP47

Column: 41598_2021_84350_MOESM7_ESM.xlsx-885-Unnamed_4
Caption: miRNAs from Table 3. Target genes of these miRNAs are provided as Supplementary Tables **2a**  Supplementary Table 2a
Genes (245): ABR, AKAP13, AMD1, AMOTL1, ARID1A, ARID4A, ARMC1, ARMCX3, ARMH3, ASF1B, ASPNAT, ASTN1, ATG9A, ATL2, AURKA, BAIAP2L1, BBOF1, BCL11A, BMPR1A, BRD1, BRD3, BTBD9, BTG2, C1QTNF6, C3orf80, C8orf44-SGK3, CABLES2, CACNA1B, CACNB2, CCDC40, CD79A, CDC42SE2, CDK6, CELF3, CEMIP, CFL1, CHST14, CITED2, CKLF-CMTM1, CLIP4, CLU, CMTM1, CPLX3, CPZ, CRELD1, CRKL, CSK, CSNK1E, CSTF1, CTDSP1, CYP4A22, DGKA, DGKQ, DNAAF8, DNAJC12, DNAJC5, DOC2A, DTX3, DYRK1A, EGFR, ERC1, ERG, ESR1, ETS2, EXTL3, FAIM2, FAM53C, FAM86B1, FNDC5, FRMD4A, FRMPD3, G6PD, GET3, GGCX, GJB3, GLIS1, GLYATL3, GNS, GOLGA7, GPCPD1, GPD1, GRIK3, GRPEL1, GSC, HNRNPR, HPS1, HS3ST3B1, HVCN1, HYCC2, IGF1R, IKZF3, INF2, INPP5B, IP6K1, KCNH1, KCNQ2, KDM3B, KDM6A, KIAA0319L, KIAA0825, KMT2B, KRTAP4-4, KYAT3, L1CAM, L3MBTL2, LAT2, LATS2, LDAH, LIN28B, LMNB2, LOXL3, LRRC3, LRRC8A, LYSMD4, MARCHF3, MEPCE, MGME1, MGMT, MGST2, MS4A10, MSMP, MYOG, NAA11, NAA60, NDUFA10, NECTIN1, NEURL1B, NKTR, NOP9, NPTN, NTNG1, NTRK2, OLFM1, OTOP3, OTULINL, OXLD1, PACS2, PAIP2, PAN3, PATL1, PDE7B, PDPK1, PDZD8, PEG10, PEX16, PFN1, PFN2, PGRMC2, PHLPP1, PIP5K1A, PKNOX1, PLXNB2, PODN, PPL, PPP1R14B, PPP2R5B, PPP3CB, PPP4R2, PRKG1, RAB11FIP5, RAB1B, RAB35, RAB7A, RABGAP1, RAI14, RALGDS, RARG, RAVER2, RFX5, RGS8, RHBDF1, RNF38, RNF7, RTL5, RTL8B, RTL8C, SAFB, SBF2, SCGB1A1, SCMH1, SEC14L1, SEMA4B, SEMA5A, SEPTIN3, SERPINA1, SETBP1, SGK3, SH3GL1, SH3PXD2A, SH3RF2, SHISAL1, SLC12A5, SLC25A31, SLC39A1, SLC45A3, SLC8B1, SLC9A6, SLC9A8, SMIM12, SMPD3, SNX6, SOCS6, SOS1, SPATS2L, SPOP, SPPL2B, ST7, STIP1, STK32B, TCL1A, TCP10L, TEAD1, TECTB, TENM2, TIMP4, TIPARP, TKT, TMEM140, TMEM154, TMEM260, TPTEP2-CSNK1E, TRIM54, TRIP11, TSHZ2, TSPAN5, TTBK2, TTYH3, UBASH3B, UNC5C, USP49, VAPB, VPS26B, XPO6, ZBTB44, ZC3H11A, ZCCHC17, ZHX3, ZMIZ1, ZNF19, ZNF292, ZNF296, ZNF512B, ZNF740, ZNF783, ZNRF2

Column: 41598_2021_84350_MOESM7_ESM.xlsx-1225-Unnamed_4
Caption: miRNAs from Table 3. Target genes of these miRNAs are provided as Supplementary Tables **2a**  Supplementary Table 2a
Genes (210): ACBD7, ADAMTS17, ALOX5, AMIGO1, ANKRD1, ANKRD60, ANKS1A, ANP32A, AP3D1, APOLD1, ARB2A, ARHGAP18, ARHGAP21, ASPH, ATF3, ATOSA, ATXN7L3, B3GALNT2, BACE2, BCL2L2, BCL6, BTLA, C17orf78, C19orf84, C1QTNF9, C1orf74, C9orf153, CALM2, CAPN7, CCDC117, CCNL2, CCNT1, CDC14B, CDIN1, CEP162, CHST3, CHTF8, CIMAP3, CLCN5, COX7B, CPA4, CPPED1, CREB3, CREB3L2, CSMD3, CWC27, CXorf38, CYREN, CYRIB, DCTN4, DCX, DNAJC27, DNAJC8, DOC2A, DPH3, DUSP6, ELAPOR1, ELN, EOLA1, EPHA10, FAM149B1, FANCI, FAR2, FAS, FAT4, FBLN5, FBXL20, FGF11, FNDC3B, GANC, GNA13, GNPDA1, HCN3, HLA-DOA, HNF1A, HPSE, HTR2C, IFT80, INSYN2A, ITGA6, JUP, KCNN3, KDM3A, KIF20B, KIF3A, KLHL3, LECT2, LEF1, LUZP1, MBTPS2, MCTP2, MED13, MEGF10, MEIOC, MGST1, MMAA, MORN4, MPLKIP, MPZL1, MRPL10, MRPL48, MRPS10, MTUS2, MYO10, NCAPH, NDUFB8, NDUFS2, NECTIN4, NEXMIF, NIPA1, NIPSNAP2, NMUR2, NPY2R, NR1H4, NREP, NTRK2, ODR4, PABPC4, PCDHGA1, PCDHGA10, PCDHGA11, PCDHGA12, PCDHGA2, PCDHGA3, PCDHGA4, PCDHGA5, PCDHGA6, PCDHGA7, PCDHGA8, PCDHGA9, PCDHGB1, PCDHGB2, PCDHGB3, PCDHGB4, PCDHGB5, PCDHGB6, PCDHGB7, PCDHGC3, PCDHGC4, PCDHGC5, PDE7B, PEG10, PGCKA1, PHIP, PLCB1, PLTP, PLVAP, PRPF40A, PSME3IP1, PTPRD, PXT1, RAD51B, RBL2, RBMX, RGR, RHEX, RNF125, RPS6KA3, SAA2, SCPEP1, SEC16A, SEC61A2, SELPLG, SEMA4D, SEMA6D, SEPTIN11, SH3BP4, SHANK2, SLC10A1, SLC24A2, SLC25A46, SLC38A2, SLC5A7, SLC7A6, SLC7A8, SLITRK1, SMARCA5, SMIM15, SNRPA, SNX8, SPTBN1, STAMBPL1, TAL1, TCTA, TENT5C, TEP1, TGFBRAP1, THTPA, TLR3, TMEM167B, TMEM183A, TMEM39A, TRABD2B, TRIM4, TRMT1L, UNC45B, UVRAG, WASHC5, WNK3, ZBTB1, ZBTB24, ZCCHC12, ZCWPW2, ZNF107, ZNF189, ZNF354C, ZNF37A, ZNF516, ZNF527, ZNF793
